Source: Rummagene, which extracts columns of genes from supplementary tables. Genes are given as human symbols even where the study used another organism, and not in the table's order.

Genes (214): GHRHR CDH3 PLG CDH1 B2M MAP3K7CL NGF IFNG RET IFNB1 C9 RETN ITIH2 THBS1 PPBP TAT PREX1 PRG2 SDHA PZP CHL1 CRP LCAT IL2 CYC1 DUSP1 JAG1 PPIL3 TNFRSF1B TNFSF10 PECAM1 CLCN4 APOA1 CFB IL18 CSF3 ZNF324 AZGP1 IL10 FLT1 SERPINA3 FLT4 CSF1 MOB1B NOTCH3 PSG1 TTR IGFBP2 C1R DKKL1 FCN3 C4A GLA CAMK2A IGFBP3 HAVCR2 RAB27B SERPINE2 PROK1 PDE2A TNFRSF1A KNG1 HRG CHI3L1 ALPL CIROP MMP2 NUCB2 EFHD2 HSD11B1 CCL7 CXCR3 PPP3CA RGS18 MAP2K4 CCL2 PGF C3 CXCL8 MFGE8 HABP2 IL1R2 TBX21 IL4 ITIH4 IL4R CXCL5 APOD ACAP2 PDGFB PDPK1 RUNX3 F13A1 IL10RA ALB CPN1 IMPDH2 RNF7 HBG1 KLKB1 IL17A KDR APOA4 LEP FCER2 IL18BP SERPINA7 F2 CCL4 ERVMER34-1 CCL5 SERPINA1 CFH MAP2K2 A2M TLR2 IL6ST TREM1 CTSZ PAPPA KITLG SHBG DAPP1 SERPING1 GC SERPINC1 RENBP IL17F TLR4 AZU1 MIF PLAUR CXCL9 HSP90AB1 FTH1 ANGPTL3 ANGPT1 HP NCOA2 TGFB1 GDI2 SERPINA6 DEFB1 ICAM1 ENG APCS F9 LTF MAPKAPK3 VTN APOE FN1 F13B PIGR INHBA DDAH2 ITIH1 NCF1 SERPINE1 APOL1 C8A ANGPT2 IL12A PPP3R1 ADAM12 IL1B APOM MMP9 CSF2 C5 CADM1 TIMP1 IL6 RBP4 SH3PXD2B LGALS13 FGF2 IL13 CGB3 CALR FCGBP TF TNF MBL2 HPX HBA1 FASLG PRSS3 EBF1 FBLN1 AFP NAPA SERPINB7 LGALS3BP LAG3 PSMB5 PRDX6 RLN1 PPIE IL5 SERPINF2 MSRA CD5L IGFBP4 AMBP CCL11 HSPB1 A1BG ADAMTS15 PA2G4 TEAD1 CRH AGER CTSA
Column: pone.0265853.s004.docx-0-Biomarker
Caption: identified as significantly associated with or predictive of sPTB in at least one study (**S4 File**)  Biomarkers of sPTB.(DOCX)  Click here for additional data file

Paper: PMC8979439
